Paper: PMC4494877
Source: Rummagene, which extracts columns of genes from supplementary tables. Genes are given as human symbols even where the study used another organism, and not in the table's order.

Column: v1.xml-TABLE_II-Gene
Genes (60): ABI3, ACOT7, ADGRD1, ALPL, AMZ1, APLP2, ATG4D, ATP8B2, BCL11B, BLM, CAT, CNP, CPN1, DYNLT4, EPS8L3, EXOC2, FAM53B, GRAMD2B, GSE1, H3C7, HEXD, IL13, INF2, ITIH1, KCTD3, KLF6, LARP4B, LRATD2, MAP3K6, MAST3, MEIS1, MICAL1, MIDN, NHERF1, NMUR1, PAX7, PCNT, PITPNM2, POM121C, PRF1, PWWP2B, RASA3, RBM38, RFC2, RUNX3, SF1, SHANK1, SKI, SLC44A4, SLC9D1, SPATA31H1, TBCD, TIGIT, TLDC2, TRIM27, TSPAN10, TTC38, TYW2, VGLL4, ZFPM1
